Paper: PMC7459422
Source: Rummagene, which extracts columns of genes from supplementary tables. Genes are given as human symbols even where the study used another organism, and not in the table's order.

Column: EMBJ-39-e103209-s003.xlsx-Tabelle1-Unnamed_1
Caption: favouring tumour progression, like cell migration, invasion, metastasis and therapy resistance (Fig 3F, Table **EV1**)  Table EV1  Click here for additional data file
Genes (17): AJUBA, CSF2, ANKRD1, ARHGAP24, SLC20A1, PTPN14, SAMD4A, CAP2, THBS1, EDN1, S100A10, EHD1, RHOBTB3, LRRC8A, LATS2, TGFBI, FRMD6
